Paper: PMC9401185
Source: Rummagene, which extracts columns of genes from supplementary tables. Genes are given as human symbols even where the study used another organism, and not in the table's order.

Column: pone.0272345.s005.xlsx-Supplemental_Table_5-Unnamed_1
Caption: was differential expression of 103 genes (87 unique) when analyzed as a time course (**S5 Table**)  Genes exhibiting significant (p ≤ 0.05) differential expression between years in BAR, analyzed as a time course.(XLSX)  Click here for additional data file
Genes (82): ABCB1, AGAP1, ATAD1, ATP5MG, ATP5PB, ATP5PO, BPGM, C1D, C1QC, CAMK2N1, CCL2, CD3G, CETN2, CHMP5, DBI, DDX60, DHX58, DMBT1, EIF3E, EIF3M, EIF4EBP1, ENDOD1, EPSTI1, FN3K, GAS1, GBP4, GBP6, GCNT3, GP5, GZMA, GZMB, HBQ1, HILPDA, HMBS, IDO1, IFIH1, ISG20, ITGA2B, ITGB3, LAG3, LGALS3BP, LSM5, LY6E, MARCHF2, MCM4, MGLL, MSMO1, NDUFC2, NDUFS5, NLRC5, NUCB1, OAS2, OASL, P2RY13, PARVB, PDCD10, PDLIM1, POLR2A, PRG3, PSME2, RCL1, RSAD2, RTP4, S100A4, SERINC2, SH3BP2, SIGLEC5, SPCS3, SSR2, STX1B, TENT5C, TEX12, THBS1, TMEM167A, TMEM86B, TRAM2, TRAT1, TREML1, TRIM58, TUBB1, UBE2L6, UQCRC2

Column: pone.0272345.s004.xlsx-Supplemental_Table_4-Unnamed_2
Caption: (21%) into 11 co-expression modules with significant correlation to various health parameters (Fig 4, **S4 Table**)  Genes in each co-expressed module from WGCNA of blood transcriptomes from BAR dolphins.The grey module, containing all genes not assigned to a co-expressed module is not included.(XLSX)  Click here for additional data file
Genes (2176): A4GALT, AAMP, ABCA1, ABCB4, ABCB9, ABCD1, ABCF3, ABHD2, ABHD4, ABHD5, ABHD8, ABI1, ABLIM3, ABTB1, ACAA2, ACAP1, ACAP2, ACBD5, ACE, ACIN1, ACLY, ACOT8, ACOX2, ACSL3, ACSL5, ACSS1, ACTN1, ACTR1A, ACTR2, ACTR3, ACTR6, ADAM10, ADAM17, ADAM19, ADAM9, ADAP1, ADAP2, ADAR, ADAT3, ADD1, ADD3, ADGRE1, ADGRE5, ADGRG3, ADGRG5, ADIPOR1, ADIPOR2, ADORA2A, ADRM1, AFF4, AFG2B, AFTPH, AGAP1, AGAP3, AGFG1, AGO4, AGPAT1, AGPAT2, AGPAT4, AHCY, AHR, AHSP, AJM1, AK2, AKAP13, AKAP17A, AKNA, AKR1A1, AKT1, AKT2, ALAD, ALAS2, ALDH16A1, ALDH1L2, ALDH3A2, ALDH9A1, ALG2, ALKBH4, ALKBH5, ALOX5, ALOX5AP, ALPK1, ALPL, AMACR, AMN, AMPD3, ANAPC2, ANKHD1, ANKLE1, ANKMY2, ANKRD13A, ANKRD13D, ANKRD22, ANKRD28, ANKRD44, ANKRD54, ANKRD9, ANP32A, ANP32B, ANP32E, ANTXR2, ANXA1, ANXA11, ANXA5, ANXA7, AP1G1, AP1S2, AP3M2, AP5Z1, APBB1IP, APC, APMAP, APOBEC1, AQR, ARAP1, AREL1, ARF1, ARF5, ARF6, ARFGEF1, ARFRP1, ARG2, ARHGAP10, ARHGAP15, ARHGAP25, ARHGAP26, ARHGAP27, ARHGAP30, ARHGAP35, ARHGAP4, ARHGAP9, ARHGDIB, ARHGEF11, ARHGEF2, ARID1A, ARID3A, ARIH1, ARL11, ARL2BP, ARL8A, ARMC5, ARNT, ARPC1A, ARPC1B, ARPC2, ARPC3, ARPC4, ARPC5, ASAH1, ASH1L, ASRGL1, ASXL2, ATAD1, ATAD2B, ATF7, ATG101, ATG16L2, ATG2A, ATG2B, ATG4A, ATG4B, ATOX1, ATP10D, ATP11B, ATP13A3, ATP1A1, ATP1B3, ATP5F1E, ATP5IF1, ATP5MC3, ATP5PD, ATP6AP2, ATP6V0B, ATP6V0C, ATP6V0D1, ATP6V0D2, ATP6V0E1, ATP6V1B2, ATP6V1C1, ATP6V1E1, ATP6V1F, ATP7A, ATP8B4, ATP9A, ATXN1, ATXN2L, ATXN7L1, AUH, AVEN, AXIN1, B3GALNT1, B3GALT6, B3GAT3, B3GLCT, B3GNT2, BABAM1, BACH1, BAG1, BAG6, BASP1, BATF3, BAZ1A, BAZ1B, BAZ2A, BAZ2B, BCAP31, BCAS2, BCL2L1, BCL2L13, BCL2L15, BCL6, BCLAF1, BHLHE40, BIN2, BIN3, BLK, BLOC1S3, BLOC1S4, BLTP3B, BLVRB, BMX, BNIP3L, BOLA1, BOLA3, BOP1, BORCS6, BPGM, BPNT1, BPTF, BRD4, BRD9, BRF1, BRF2, BRI3, BRK1, BROX, BRWD3, BSG, BST1, BTF3, BTG2, BTK, BUD31, BZW1, C1D, C2CD3, C3orf18, C5AR1, C5AR2, CA1, CA3, CAB39, CACNA1A, CACNB4, CALCOCO2, CALM1, CALM2, CAMK1, CAMK2G, CAP1, CAPN1, CAPNS1, CAPZA2, CAPZB, CARD19, CARD9, CARS1, CARS2, CASP3, CASP7, CBL, CCDC102A, CCDC82, CCDC85B, CCDC88B, CCL14, CCL15, CCNDBP1, CCNL2, CCPG1, CCR1, CCR3, CCRL2, CCS, CD180, CD22, CD274, CD36, CD37, CD44, CD47, CD53, CD55, CD79B, CD82, CD9, CDA, CDC14B, CDC25B, CDC26, CDC27, CDC42, CDC42EP3, CDC42EP4, CDC42EP5, CDC42SE1, CDC50A, CDCA4, CDCA7L, CDIP1, CDK19, CDK2AP1, CDK2AP2, CDK5RAP3, CDKN1A, CDKN1C, CDKN2B, CEBPA, CEBPB, CEMIP2, CENPB, CEP120, CERS2, CERS4, CERT1, CHAC2, CHD8, CHDH, CHID1, CHKB, CHMP1A, CHMP1B, CHMP2A, CHMP3, CHMP4A, CHMP7, CHP1, CHPF2, CHPT1, CHST11, CHST15, CHSY1, CHTOP, CIAO3, CIB1, CIC, CIRSR, CITED4, CKAP4, CLASRP, CLEC17A, CLIC1, CLIC2, CLINT1, CLIP1, CLK1, CLPTM1L, CLTA, CLTB, CLVS2, CMAS, CMIP, CMTM6, CMTM7, CMTR1, CNBP, CNN2, CNNM3, CNOT1, CNOT6L, CNPPD1, CNPY2, CNPY3, CNST, COA3, COA8, COMMD4, COMMD8, COMTD1, COPRS, COPS6, CORO1C, CORO2A, CORO7, COTL1, COX4I1, COX6B1, CPD, CPEB2, CPEB4, CPNE2, CR2, CRAT, CRBN, CREBBP, CREBRF, CRELD2, CRISPLD2, CRKL, CRLF3, CRLS1, CRTC2, CRTC3, CRYBB1, CRYBG2, CSF2RA, CSF2RB, CSF3R, CSGALNACT2, CSK, CSKMT, CSNK1A1, CSNK1D, CSNK1E, CSRP1, CTDP1, CTDSP1, CTNNB1, CTSB, CTSC, CTSH, CTU1, CUL4A, CUL5, CUX1, CXCR2, CXXC1, CXXC5, CYB561A3, CYB561D2, CYB5A, CYB5R3, CYBB, CYFIP2, CYSLTR2, CYTH1, CYTH4, CYTIP, D2HGDH, DACH1, DAD1, DAGLB, DALRD3, DAP, DAPP1, DARS1, DAZAP1, DAZAP2, DBNDD2, DBNL, DCAF12, DCAF5, DCN, DCP2, DCTN2, DCUN1D4, DDO, DDX17, DDX3X, DEDD2, DEF6, DEF8, DEGS1, DEK, DENND1C, DENND4A, DENND4B, DENND5A, DERL2, DEXI, DGAT2, DGKG, DHRS7, DHX30, DHX8, DIAPH1, DIP2B, DKK3, DKKL1, DMAP1, DMTN, DNAH2, DNAJB2, DNAJB6, DNAJC1, DNAJC4, DNAJC5, DNM2, DOCK11, DOCK2, DOCK5, DOCK8, DOHH, DOK2, DOK3, DPM3, DPP7, DPY19L1, DRAM1, DTX1, DTX3L, DTYMK, DUSP10, DUSP22, DUSP23, DUSP28, DUT, DYNC1H1, DYNLRB1, E2F2, E2F3, EAF1, EBI3, EBP, ECH1, EDEM2, EDF1, EEF1A1, EEF1D, EEF1G, EGLN1, EGLN3, EHD1, EHD4, EID1, EIF2AK2, EIF2S3, EIF3G, EIF3H, EIF3I, EIF3K, EIF3L, EIF4E3, EIF4G2, ELF1, ELL, ELOA, EMB, EMC10, EMILIN1, EMILIN2, EML2, ENDOD1, ENHO, ENSA, ENTPD4, ENTPD7, ENTREP1, EOLA1, EP300, EP400, EPB41, EPB42, EPG5, EPN1, ERFE, ERGIC3, ERICH1, ERMAP, ERP44, ESRRA, ETFB, ETHE1, ETV6, EVA1B, EVI2A, EVI2B, EVI5L, EXOC2, EXOSC3, EXOSC5, EXOSC6, F8A1, FAAH, FAAP20, FADD, FAHD1, FAM107B, FAM114A1, FAM117A, FAM120A, FAM135A, FAM178B, FAM53A, FAM53B, FAM78A, FAM89B, FAM91A1, FANCE, FAR1, FAR2, FARS2, FAU, FBP1, FBRS, FBRSL1, FBXL15, FBXL5, FBXO11, FBXO38, FBXW2, FCER1A, FCER1G, FCGR3A, FCHO2, FCHSD1, FCMR, FCSK, FECH, FEM1A, FES, FFAR2, FGD3, FGD4, FGFR1OP2, FGL2, FGR, FH, FHIP1B, FHIP2A, FHL2, FHL3, FHOD1, FIS1, FKBP8, FLAD1, FLI1, FLII, FLNA, FLOT1, FLOT2, FN3K, FNBP1, FNDC3B, FNIP1, FOSL2, FOXK2, FOXN2, FOXO3, FRAT1, FRAT2, FRMD8, FRY, FRYL, FTH1, FTL, FURIN, FUT7, FYB1, GAB2, GABARAP, GABARAPL1, GABARAPL2, GADD45GIP1, GAK, GALK1, GALNT3, GANAB, GAPDH, GAPT, GAS7, GATA1, GATA2, GATC, GATD1, GATD3, GBP4, GBP6, GCAT, GCLM, GEMIN7, GET4, GFOD1, GGA1, GGA3, GGN, GHDC, GHITM, GIGYF2, GIMAP1, GIMAP6, GIMAP7, GIMAP8, GINM1, GK, GLG1, GLIPR1, GLIPR2, GLO1, GLRX, GLRX5, GLUL, GMEB2, GMIP, GNA11, GNA12, GNAI3, GNAQ, GNAS, GNB1, GNG2, GNG5, GOLGA7, GOLGB1, GOLM1, GPANK1, GPATCH2L, GPCPD1, GPD1L, GPI, GPKOW, GPR108, GPR132, GPR137B, GPR141, GPR146, GPR34, GPR65, GPR84, GPX1, GRAMD4, GRB10, GRB2, GRIPAP1, GRK6, GRPEL1, GSK3A, GSN, GSR, GSTK1, GSTM3, GSTO1, GTF2A2, GTF2H2, GTF3C1, GTF3C5, GTPBP2, GTPBP6, GUSB, GYG1, GYPA, GYPC, GYS1, H1-10, H2AC14, H2AJ, H2BC21, H3-3A, H3C1, HACL2, HAGH, HAUS4, HAUS7, HBE1, HBQ1, HCAR2, HCK, HCLS1, HDAC1, HDAC10, HDGFL2, HDLBP, HECTD3, HECTD4, HEMGN, HERC3, HERPUD2, HEXA, HGH1, HHEX, HIPK3, HK1, HK2, HK3, HLA-DOB, HLX, HMBS, HMGB2, HMGCL, HMOX1, HNRNPA0, HNRNPAB, HNRNPC, HNRNPM, HOMER3, HPGD, HPS1, HPS6, HPSE, HRAS, HS1BP3, HSH2D, HSPG2, HUWE1, HYI, HYPK, ICAM3, ICE1, ID3, IER2, IER5, IFFO1, IFI35, IFI6, IFIH1, IFNAR1, IFNGR1, IFNGR2, IFRD2, IFT20, IGF2R, IGFBPL1, IGFLR1, IGHMBP2, IGSF6, IKBKB, IKBKG, IKZF3, IL10RB, IL11RA, IL13RA1, IL15RA, IL18R1, IL18RAP, IL1B, IL1RAP, IL1RN, IL3RA, IL4R, IL5RA, IL6R, ILK, IMP3, IMP4, IMPA2, IMPACT, IMPDH2, ING1, ING4, INO80C, INPP4A, INPP5A, INPP5K, INTS1, INTS5, IPMK, IQGAP1, IRAK3, IRAK4, IREB2, IRF1, IRF2, IRF4, IRF9, ISCA1, ISCU, ISG20, ISY1, ITCH, ITFG1, ITGAL, ITGAM, ITGAV, ITGB1BP1, ITGB2, ITGB7, ITM2B, ITPRID2, ITPRIP, ITSN2, JAG2, JAK2, JARID2, JMJD1C, JMJD6, JOSD2, JPT1, JUN, KANSL2, KAT2B, KAT6A, KBTBD8, KCNH3, KCNJ15, KCNJ2, KCP, KCTD1, KCTD10, KCTD12, KCTD20, KDM1B, KDM3A, KDM4B, KDM7A, KDM8, KDSR, KEL, KHNYN, KIAA0232, KIAA0930, KIAA1191, KIAA2013, KIDINS220, KIF1B, KLF2, KLF3, KLF5, KLF6, KLF7, KLHDC2, KLHDC3, KLHDC4, KLHDC9, KLHL12, KLHL2, KLHL24, KMT2C, KMT2D, KMT5C, KPNA3, KRAS, KTI12, LACTB, LAMP1, LAMP2, LAMTOR2, LAMTOR4, LAPTM4A, LAPTM5, LBR, LCP1, LCP2, LDHB, LDLRAD3, LEMD2, LENG9, LFNG, LGALS3, LGALS3BP, LILRA4, LITAF, LLGL1, LMAN2, LMBR1L, LMTK2, LNPEP, LONRF3, LPAR1, LPCAT1, LPCAT2, LPCAT3, LPGAT1, LPIN1, LPIN2, LPO, LRCH1, LRG1, LRP10, LRP11, LRPAP1, LRRC25, LRRC47, LRRFIP1, LRRN4CL, LRWD1, LSM10, LSM7, LTBR, LTC4S, LTF, LYL1, LYN, LYPLA1, LYST, LYZ, LZTR1, LZTS2, MACF1, MAF1, MAFG, MAGI2, MAGT1, MALSU1, MAML2, MAML3, MAN1B1, MAN2B1, MANEA, MAP2K1, MAP2K2, MAP3K2, MAP3K8, MAP4K4, MAPK1, MAPK11, MAPK14, MAPK1IP1L, MAPK3, MAPK8IP3, MAPKAPK2, MARCHF2, MARCHF3, MARCHF7, MARCKS, MARK2, MAT2B, MATK, MAZ, MBD2, MBD6, MBLAC1, MBNL1, MBNL3, MCF2L, MCL1, MCOLN2, MCTP1, MCTP2, MEA1, MED10, MED13L, MED9, MEGF9, METRNL, METTL22, METTL25B, MFAP1, MFAP3, MFNG, MFSD6, MGAM, MGAT2, MGAT4A, MGAT4B, MGLL, MGST3, MIB2, MICU1, MID1IP1, MIDEAS, MIEF1, MIEF2, MIEN1, MIER1, MIIP, MIMS2, MINDY1, MINDY2, MISP3, MKRN1, MLF2, MLYCD, MMADHC, MMP25, MNT, MOB1B, MOB2, MOB3A, MOCS3, MOGS, MOV10, MPP1, MPPE1, MPST, MPV17L2, MRM1, MROH1, MRPL12, MRPL18, MRPL36, MRPL38, MRPL41, MRPL52, MRPL57, MRPS26, MS4A1, MS4A2, MSMO1, MSN, MSR1, MT-ATP6, MT2A, MTCH1, MTDH, MTF1, MTG1, MTG2, MTURN, MVP, MXD1, MXD4, MYCBP, MYH9, MYL12B, MYL9, MYLK, MYO18A, MYO1F, MYO1G, MYO5C, MYO9B, MYORG, MZF1, MZT2B, N4BP1, NAA10, NAA30, NAA60, NACA, NADK, NAGK, NAGLU, NAGPA, NATD1, NBEAL2, NCF1, NCF2, NCF4, NCKAP1L, NCOA2, NCOA3, NCOA4, NDEL1, NDFIP2, NDOR1, NDRG1, NDUFA2, NDUFB11, NDUFB9, NDUFS2, NDUFS3, NDUFS6, NDUFV3, NEK6, NELFB, NELFE, NFAT5, NFATC3, NFE2, NFE2L1, NFIL3, NFKBIB, NFKBIE, NFYC, NGRN, NHSL2, NIBAN1, NIN, NINJ1, NIPBL, NKIRAS2, NLRC4, NLRC5, NLRP3, NME4, NMI, NMNAT3, NOD1, NOP53, NOP9, NOTCH2, NOTCH3, NPEPL1, NPEPPS, NPRL3, NPTN, NR1H2, NR3C1, NREP, NRM, NSA2, NSD1, NSMCE4A, NT5C3A, NT5DC3, NUAK2, NUB1, NUDT1, NUDT14, NUDT16L1, NUDT19, NUDT22, NUFIP2, NUMB, NUP98, NXT1, OAF, OAZ1, OAZ2, ODC1, OGDH, OGFRL1, OLR1, ORAI1, ORAI2, ORAI3, ORMDL3, OS9, OSBPL2, OSBPL8, OSTC, OSTF1, OTULINL, OXA1L, OXR1, OXSR1, P2RY14, P4HA1, P4HTM, PABPC1, PAFAH1B1, PAFAH2, PAIP2, PAK2, PAM, PANK2, PAQR7, PAQR9, PARP12, PARP14, PARP8, PARP9, PAXX, PCBP2, PCF11, PCMTD1, PCNP, PCNX1, PCYOX1, PDCD2, PDCD6IP, PDE1C, PDE3B, PDE4D, PDF, PDGFD, PDK3, PDLIM2, PDPR, PDXP, PDZD8, PEF1, PELI2, PELP1, PEPD, PES1, PEX11B, PEX26, PEX5, PF4, PFN1, PGAM1, PGD, PGK1, PGLS, PGP, PGS1, PHACTR2, PHC2, PHF21A, PHGDH, PHIP, PHLDA2, PHLPP2, PHOSPHO1, PHYHD1, PI4K2B, PI4KA, PICALM, PIDD1, PIK3CB, PIK3CG, PIK3R6, PILRA, PIN1, PINK1, PIP4K2A, PIP5K1B, PITPNC1, PITPNM2, PJA2, PKD1, PKLR, PKM, PKN1, PLA2G4A, PLD1, PLEK, PLEKHB2, PLEKHG3, PLEKHM1, PLEKHO2, PLIN3, PLIN5, PLOD1, PLP2, PLPP7, PLSCR1, PLSCR3, PLXNC1, PMF1, PNP, PNPLA2, PNPLA6, POFUT2, POLD1, POLR1H, POLR2A, POLR2F, POR, POT1, POU2AF1, PPA2, PPCDC, PPFIBP2, PPID, PPM1B, PPM1D, PPM1F, PPM1H, PPM1M, PPP1CA, PPP1R10, PPP1R11, PPP1R12A, PPP1R12C, PPP1R14B, PPP1R18, PPP1R35, PPP1R3B, PPP1R3D, PPP1R3F, PPP2CB, PPP2R1A, PPP2R2A, PPP2R3B, PPP2R5A, PPP4R1, PPP6R2, PQBP1, PRAF2, PRDM2, PRDX2, PRDX4, PRELID1, PREP, PREX1, PRKAA1, PRKAG2, PRKAR1B, PRMT2, PRMT6, PRPF40A, PRPF6, PRPF8, PRPSAP1, PRR13, PRR14, PRR14L, PRR5L, PRRC2A, PRRC2B, PRXL2A, PSAP, PSEN1, PSENEN, PSMA1, PSMA7, PSMB3, PSMB4, PSMB5, PSMB9, PSMC3, PSMC6, PSMD8, PSME2, PSME4, PSMG3, PSMG4, PSTPIP1, PSTPIP2, PTAFR, PTBP3, PTDSS1, PTEN, PTGDR2, PTGER2, PTGER4, PTGES3, PTGS1, PTK2B, PTPN1, PTPN12, PTPN18, PTPN2, PTPN6, PTPN9, PTPRC, PTPRCAP, PTPRE, PUM2, PXMP2, PYGL, PYURF, QDPR, QSOX1, RAB11A, RAB11FIP1, RAB11FIP5, RAB14, RAB1A, RAB1B, RAB22A, RAB24, RAB27A, RAB2A, RAB31, RAB32, RAB33B, RAB37, RAB3IP, RAB43, RAB44, RAB4B, RAB5C, RAB5IF, RAB7A, RAB8A, RAB8B, RABEP2, RABGAP1L, RAC2, RACK1, RAD51D, RAF1, RALB, RALGAPA2, RALGAPB, RALGPS2, RANBP6, RAP1B, RAP2B, RAP2C, RAPGEF1, RAPGEF2, RAPGEF6, RARA, RASAL1, RASGRP2, RASGRP4, RASSF2, RASSF4, RASSF5, RBCK1, RBM15B, RBM23, RBM38, RBM42, RBM47, RBP2, RC3H2, RCBTB1, RCC1L, RCL1, RCOR1, RCSD1, RDX, RECQL4, REEP1, REEP3, REEP5, REL, RELL1, RENBP, RETREG2, RFFL, RFLNB, RGL2, RGS14, RGS17, RGS18, RHBDD2, RHBDF2, RHEB, RHEX, RHOA, RHOB, RHOBTB1, RHOF, RHOG, RIC8A, RIOK3, RIPK1, RIPOR2, RIT1, RLIM, RMND5A, RMND5B, RNASE6, RNASEH2C, RNASEL, RNASET2, RNF10, RNF11, RNF122, RNF123, RNF130, RNF138, RNF166, RNF185, RNF187, RNF19A, RNF19B, RNF213, RNF215, RNF220, RNF31, RNF38, RNF40, RNH1, RNPEP, ROCK1, RP2, RPIA, RPL10, RPL10A, RPL10L, RPL11, RPL12, RPL13, RPL13A, RPL14, RPL15, RPL17, RPL18A, RPL19, RPL21, RPL22L1, RPL23, RPL23A, RPL24, RPL26, RPL27A, RPL28, RPL3, RPL30, RPL31, RPL32, RPL34, RPL35, RPL35A, RPL36A, RPL37, RPL37A, RPL38, RPL39, RPL4, RPL6, RPL7, RPL7A, RPL8, RPL9, RPLP0, RPLP1, RPLP2, RPRD2, RPS10, RPS11, RPS12, RPS13, RPS14, RPS15A, RPS16, RPS17, RPS18, RPS2, RPS20, RPS21, RPS23, RPS24, RPS25, RPS26, RPS27, RPS27A, RPS27L, RPS29, RPS3, RPS3A, RPS4X, RPS5, RPS6, RPS6KA1, RPS6KA2, RPS6KA3, RPS6KA4, RPS7, RPS8, RPS9, RPSA, RRBP1, RRP1, RSAD1, RSRP1, RTEL1, RTN3, RTP4, RTRAF, RUNDC1, RYBP, RYK, S100A10, S100A11, S100A6, S1PR4, SAC3D1, SACS, SAMD1, SAMD9L, SAMHD1, SAMSN1, SAP30, SAP30L, SARAF, SASH3, SAT1, SBNO2, SCAF11, SCAMP2, SCAND1, SCAP, SCP2, SCPEP1, SCRIB, SCRN2, SCYL2, SDC4, SDCBP, SDE2, SDF2, SDHAF1, SDHC, SDHD, SEC13, SEC14L1, SEC23A, SEC61B, SEL1L3, SELENOF, SELENOH, SELENON, SELENOO, SELENOT, SELL, SELP, SELPLG, SEMA4A, SEPHS2, SEPTIN9, SERF2, SERINC1, SERINC3, SERPINB10, SERTAD1, SERTAD3, SESN2, SET, SETD1B, SETD2, SETX, SF3B2, SF3B5, SFT2D3, SGK1, SGPL1, SH2D1B, SH3BP2, SH3BP5L, SH3KBP1, SHARPIN, SHISA4, SHKBP1, SHOC2, SIDT2, SIGLEC11, SIN3A, SIN3B, SIPA1L1, SIPA1L3, SIRAL2, SIRPA, SIRT7, SIVA1, SKAP2, SKP1, SLC10A3, SLC11A1, SLC12A6, SLC12A9, SLC15A4, SLC16A3, SLC16A7, SLC19A1, SLC22A1, SLC25A13, SLC25A29, SLC25A37, SLC25A38, SLC25A51, SLC25A6, SLC26A6, SLC2A3, SLC35A3, SLC35A5, SLC35D2, SLC35E1, SLC35E4, SLC38A2, SLC3A2, SLC43A1, SLC43A2, SLC43A3, SLC48A1, SLC4A2, SLC61A1, SLC66A2, SLC6A4, SLC6A6, SLC71A1, SLC71A2, SLC75A1, SLC7A7, SLC8B1, SLCO4C1, SLU7, SLX9, SMAP2, SMARCA4, SMARCC1, SMARCD2, SMDT1, SMG7, SMG9, SMIM15, SMIM7, SMOX, SNAP23, SNAPC2, SNCA, SNRK, SNRNP200, SNRNP70, SNRPN, SNTB1, SNU13, SNW1, SNX12, SNX13, SNX14, SNX17, SNX20, SOCS1, SOCS2, SOD2, SORL1, SOWAHD, SP3, SPARC, SPATA6, SPCS2, SPCS3, SPEN, SPG7, SPHK1, SPI1, SPINDOC, SPINT2, SPOCK2, SPPL2A, SPPL2B, SPR, SPSB2, SPTA1, SPTB, SQOR, SQSTM1, SRCAP, SREBF1, SRF, SRI, SRP9, SRRM2, SRSF9, SSH2, SSR2, SST, SSU72, ST3GAL2, ST6GAL1, ST6GALNAC2, ST8SIA1, ST8SIA4, STAG2, STARD10, STARD3, STAT1, STAT2, STAT3, STAT5B, STEAP4, STK10, STK11, STK11IP, STK17B, STK26, STK38L, STK4, STK40, STMP1, STN1, STOM, STOML1, STRA6, STRADB, STT3B, STX11, STX1B, STX3, STXBP5, SUCLA2, SUCNR1, SUCO, SUGP1, SUMF2, SUN2, SUPT4H1, SUPT6H, SURF1, SURF4, SUSD1, SUSD6, SVIL, SWSAP1, SYMPK, SYNE3, SYNGR2, SYNJ1, SYS1, SYTL1, TAB2, TACC1, TACC3, TADA3, TAF1, TAF10, TAF13, TAGLN2, TAL1, TALDO1, TAP1, TAP2, TAPBP, TAPBPL, TAPT1, TAX1BP1, TBC1D10A, TBC1D14, TBC1D23, TBC1D8, TBC1D9, TBCC, TBCEL, TBL1X, TBL1XR1, TBL3, TBXAS1, TCF25, TCF4, TCIRG1, TCP11L1, TCP11L2, TCTA, TDG, TDRD9, TEC, TECPR1, TEDC1, TEKT1, TENT2, TENT5C, TES, TET2, TEX2, TFDP1, TFE3, TFIP11, TFRC, TGFBR1, TGM1, TGM3, THAP3, THAP7, THBD, TIGD5, TIMELESS, TIMM13, TIMM29, TIMP2, TINF2, TIPE2, TK1, TKT, TLE3, TLN1, TLNRD1, TLR2, TLR4, TLR8, TM2D3, TM9SF2, TMBIM6, TMCC2, TMCO1, TMED2, TMED7, TMED8, TMED9, TMEM101, TMEM120A, TMEM127, TMEM128, TMEM129, TMEM131, TMEM140, TMEM14C, TMEM154, TMEM164, TMEM167A, TMEM170B, TMEM179B, TMEM185A, TMEM187, TMEM203, TMEM219, TMEM222, TMEM41B, TMEM50A, TMEM50B, TMEM59, TMEM80, TMEM86A, TMEM86B, TMF1, TMPO, TMPRSS7, TMSB10, TNFAIP3, TNFRSF1A, TNFRSF1B, TNFRSF25, TNFSF13B, TNFSF14, TNIP1, TNIP2, TNK2, TNKS, TNRC18, TNRC6C, TOMM20, TOP3A, TOR3A, TOR4A, TP53I11, TP53I13, TP53INP1, TP53INP2, TP53RK, TPGS1, TPM3, TPM4, TPR, TPRA1, TPRN, TPST2, TPT1, TRABD2A, TRADD, TRAF1, TRAF2, TRAFD1, TRAK2, TRANK1, TRAPPC10, TRAPPC12, TRAPPC14, TRAPPC3, TRAPPC4, TRAPPC8, TRIB1, TRIM10, TRIM17, TRIM21, TRIM28, TRIM33, TRIM47, TRIM58, TRIM7, TRIM8, TRIOBP, TRMT112, TRMT61A, TRPS1, TRPV2, TRRAP, TSC22D4, TSEN34, TSEN54, TSNAX, TSPAN14, TSPAN31, TSPAN5, TSPO, TSR2, TTC33, TTYH3, TUSC1, TUSC2, TWF2, TXNDC15, TXNDC9, TYK2, TYSND1, U2AF1, UBA52, UBA6, UBAC1, UBALD2, UBAP1, UBE2A, UBE2B, UBE2L6, UBE2O, UBE2R2, UBE2W, UBN1, UBR2, UBR4, UBTD1, UBXN1, UBXN6, UBXN8, UCHL1, UEVLD, UFM1, UGP2, UHMK1, ULK1, UNC13D, UNC45A, UNC93B1, UPP1, UQCC3, UQCRH, USF2, USP14, USP15, USP25, USP32, USP34, USP7, UXT, VAMP3, VAMP4, VAMP8, VANGL1, VASP, VAV1, VCL, VDAC3, VDR, VIM, VKORC1, VLDLR, VNN2, VPS13B, VPS13D, VPS26B, VPS28, VPS36, VPS37B, VPS39, VPS72, VSTM1, WAPL, WAS, WASF2, WBP1, WDFY2, WDFY3, WDR1, WDR13, WDR25, WDR37, WDR4, WDR45B, WDR5, WDR55, WDR83, WIPF1, WIPI1, WRAP73, WRNIP1, WWP2, XKR8, XPO6, YBX1, YIPF3, YIPF4, YKT6, YOD1, YPEL5, YRDC, YTHDF3, YWHAZ, ZBED1, ZBTB11, ZBTB34, ZBTB42, ZBTB45, ZC3H10, ZC3HAV1, ZCCHC3, ZDHHC16, ZDHHC17, ZDHHC18, ZDHHC20, ZDHHC24, ZDHHC3, ZDHHC4, ZDHHC5, ZDHHC7, ZEB2, ZFAND3, ZFAND5, ZFTRAF1, ZFYVE16, ZFYVE21, ZFYVE26, ZGPAT, ZNF106, ZNF213, ZNF219, ZNF274, ZNF300, ZNF316, ZNF319, ZNF324, ZNF346, ZNF444, ZNF511, ZNF516, ZNF609, ZNF628, ZNF652, ZNF689, ZNF691, ZNF710, ZNF746, ZNF786, ZNF865, ZNFX1, ZNHIT3, ZNRF1, ZNRF2, ZXDC, ZYX, ZZEF1

Column: pone.0272345.s003.xlsx-Supplemental_Table_3-Unnamed_1
Caption: BAR and SAR of which the majority (90%) were more highly expressed in SAR (**S3 Table**)  Genes exhibiting significant (p ≤ 0.05) differential expression between SAR and BAR.(XLSX)  Click here for additional data file
Genes (95): ALDH3B1, ATP5MF, BEX5, BIRC5, C1QA, C1QC, C1QTNF4, CA2, CDC34, CDK5R1, CFAP36, CLIC2, CMTM3, COX5B, COX7C, CYB5A, ENDOD1, ERAP2, EXOC8, FAM178B, FAM240A, FECH, FN3K, GATA2, GFOD2, GNG11, GPS2, GSTM3, GZMB, H2AC14, HDAC8, HEMGN, HILPDA, HMG20B, IL1R2, ITGA2B, KRT5, LAG3, LAMTOR5, LSM7, MAK16, MGLL, MT4, MTURN, MYL9, NACA, NATD1, NME4, NREP, OAS1, OASL, PDIA4, PFDN5, PHGDH, PLPP7, PREB, PRKAR2B, PROS1, PYGM, RNF25, RPL10L, RPL12, RPL18, RPL22, RPL23, RPL36, RPL36A, RPL36AL, RPL39, RPLP2, RPS19, RPS5, RSAD2, RUNDC3A, SERINC2, SESN3, SLC38A5, SLC43A1, SNRPD2, SOD3, SSBP3, STMP1, TEX12, TKFC, TLE2, TPT1, TRAM2, TRIM10, TSPAN33, UCHL1, UCKL1, UQCR10, USE1, VCPKMT, WDR83

Column: pone.0272345.s006.xlsx-Supplemental_Table_6-Unnamed_1
Caption: course (S5 Table) or 265 genes (180 unique) between years for all pairwise comparisons (**S6 Table**)  Genes exhibiting significant (p ≤ 0.05) differential expression between years in BAR, all pairwise comparision analyzed.(XLSX)  Click here for additional data file
Genes (168): ABCB1, ACOD1, ADRB2, AGAP1, ATAD1, ATP5MG, ATP5PB, ATP5PO, BPGM, C1D, C1QA, C1QC, CA3, CALHM6, CAMK2N1, CCDC85B, CCL2, CCNDBP1, CD3G, CETN2, CHCHD10, CHMP5, CMPK2, CMTM6, COPE, COX7A2, COX7B, CPT1A, CYSTM1, DBI, DDX60, DHX58, DMBT1, DNAJB11, DPY30, DYNC1H1, EIF3E, EIF3M, EIF4EBP1, ENDOD1, EPG5, EPSTI1, ERH, F13A1, FKBP4, FN3K, GAS1, GBP4, GBP6, GCNT3, GP5, GRHPR, GRK3, GZMA, GZMB, H2AX, H2AZ1, HBQ1, HEMGN, HES4, HILPDA, HLX, HMBS, IDO1, IFIH1, IFRD2, IFT20, IL15RA, INO80B, IRF4, ISCA1, ISG20, ITGA2B, ITGB3, LAG3, LAMTOR2, LGALS3BP, LNPEP, LSM5, LY6E, MANF, MARCHF2, MCM4, MGLL, MRM1, MRPS23, MSMO1, MT2A, MYBL2, NANS, NDUFA2, NDUFB9, NDUFC2, NDUFS5, NDUFS8, NDUFV2, NHP2, NLRC5, NMI, NRGN, NUCB1, NUDT1, OAS2, OASL, P2RY13, PARVB, PDCD10, PDLIM1, PEPD, PLIN5, POLR2A, PRG3, PSMA1, PSMA4, PSMA5, PSMB1, PSMB7, PSME2, RCBTB1, RCL1, RPAP3, RPL22, RPL23, RPL36AL, RPL38, RPS15A, RPS6KA4, RSAD2, RTP4, S100A4, SEC11C, SELENOH, SEPTIN7, SERINC2, SH3BP2, SHARPIN, SIGLEC5, SKP1, SLAMF8, SLC25A5, SLC43A1, SNCA, SPCS2, SPCS3, SPTB, STX1B, TENT5C, TEX12, THBS1, TMCO1, TMEM167A, TMEM86B, TRAM2, TRAT1, TREML1, TRIM10, TRIM21, TRIM35, TRIM58, TSPAN13, TUBB1, TUBB6, UBE2L6, UFC1, UQCR10, UQCRC2, USP12, WARS1

Column: pone.0272345.s008.xlsx-Supplemental_Table_8-Unnamed_1
Caption: genes (0.32%) different between pregnant (n = 21) and non-pregnant females (n = 20) (**S8 Table**)  Genes exhibiting significant (p ≤ 0.05) differential expression between pregnant and non-pregnant females.(XLSX)  Click here for additional data file
Genes (34): ACOD1, C1QC, CASP7, CCL2, CD8B, CDA, CRISPLD2, CXCR3, DDX60, DHX58, DMBT1, DTX3L, ETS2, FN3K, GAS1, GBP4, GBP6, GRAMD4, IFIH1, IL15RA, ISG20, LGALS1, NDUFC2, NDUFS5, OAS2, P2RY13, PARVB, RPL10L, RSAD2, RTP4, RUBCNL, SLC66A3, TREML1, VNN1

Column: pone.0272345.s007.xlsx-Supplemental_Table_7-Unnamed_1
Caption: time of the DWH spill and those known to be born after the spill (**S7 Table**)  Genes exhibiting significant (p ≤ 0.05) differential expression between BAR dolphins known to be alive at the time of DWH oil spill and those born after.(XLSX)  Click here for additional data file
Genes (93): ABCB1, AGPAT2, ATP10D, BACH2, BATF, BHLHE41, CAMK2N1, CBLB, CCL2, CD22, CD244, CD8B, CDC42EP5, CHKB, CHMP2B, CHST14, CITED4, CLEC17A, CR1L, CTSZ, CXCL6, CXCR3, DENR, ENDOD1, EPHX3, FAAH, FAM178B, FAM3C, FN3K, FSD1L, GALK1, GATA1, GBP4, GPR84, GZMB, GZMK, HAAO, HOMER3, HSPA6, ICOS, JAKMIP1, KATNB1, KLF15, LAG3, LGALS1, LLGL2, LRRC8C, LSM2, LYPD1, MCEMP1, METTL27, MOGAT2, MSC, MT2A, OGT, PCDHB3, PDE1C, PDLIM7, PLEKHF1, PLEKHG3, POU2AF1, PPP1R3G, PRG3, RASGRP3, RELT, RNASEH2C, RPS6KA4, RRM1, S100A4, SEM1, SERINC2, SESN3, SETD7, SLC16A1, SLC26A6, SLC30A6, SLC43A1, STX12, STX1B, TACC3, TBX21, TDRD9, TGFB1, TIPE2, TMEM33, TSEN34, TSPAN13, TSPAN5, UQCR10, USB1, USP12, ZNF526, ZNF831
